Paper: PMC9424175
Source: Rummagene, which extracts columns of genes from supplementary tables. Genes are given as human symbols even where the study used another organism, and not in the table's order.

Column: 13402_2022_688_MOESM1_ESM.xlsx-Table_S7-Unnamed_1
Caption: CEA and CA199 readings, tumor size, and potential treatment resistance after long-term treatment (Table **S1**)  Supplementary file1 (XLSX 51 KB)
Genes (37): ACE2, BAP1, CLOCK, CTBP2, CTNNB1, CYP1B1, DLX5, ELMO2, ERBIN, ERRFI1, FHOD1, FOXF2, GEMIN2, GSE1, IL10, IL2RG, KLHL20, MAP2K4, MARCKS, MTOR, PIK3R3, PITX2, PLCG1, PPM1F, PTEN, PTPN12, PTPN13, PTPRD, RAC1, RERE, STAT5B, TGFB2, WDR37, YAP1, ZEB1, ZEB2, ZFPM2

Column: 13402_2022_688_MOESM1_ESM.xlsx-Table_S7-Unnamed_3
Caption: CEA and CA199 readings, tumor size, and potential treatment resistance after long-term treatment (Table **S1**)  Supplementary file1 (XLSX 51 KB)
Genes (44): ACVR1B, APAF1, AURKB, BAX, BBC3, BCL2L11, BMF, BNIP3L, BRCA1, CCNA2, CDK1, CDK4, CDKN1B, CDKN1C, CDKN2A, DDIT4, DHFR, DIRAS3, DUSP1, E2F2, ESR1, FEN1, FOS, FOXO3, FURIN, ICAM1, JPH2, KIT, MAP2K4, MAPK14, MMP1, MYC, PIK3R1, PPP2R2A, PTEN, PTPRM, SOD2, TBK1, TIMP3, WASF3, WDR37, ZEB1, ZEB2, ZFPM2

Column: 13402_2022_688_MOESM1_ESM.xlsx-Table_S7-Unnamed_5
Caption: CEA and CA199 readings, tumor size, and potential treatment resistance after long-term treatment (Table **S1**)  Supplementary file1 (XLSX 51 KB)
Genes (44): ACVR2A, ADAMTS14, ADAMTS15, ADAMTS2, ARPC3, BACE1, CAV2, CD276, CDC42, CDK6, CNOT8, COL15A1, COL1A1, COL1A2, COL3A1, COL4A1, COL4A2, COL4A5, COL5A1, COL5A2, COL5A3, COL8A1, CRTAP, DCP2, DNMT3A, DNMT3B, DUSP2, EOMES, FAM3C, FBN1, FRAT2, GAS7, GMFB, GPR37, HDAC4, HMGN3, INSIG1, KCTD3, KLF4, NOTCH1, PMAIP1, SMAD3, SMAD4, SMAD5

Column: 13402_2022_688_MOESM1_ESM.xlsx-Table_S7-Unnamed_7
Caption: CEA and CA199 readings, tumor size, and potential treatment resistance after long-term treatment (Table **S1**)  Supplementary file1 (XLSX 51 KB)
Genes (42): HSPB6, LAMC1, LOXL2, LOXL4, MAPRE2, MCL1, MLF1, MYBL2, NASP, NAV3, NID1, NID2, P3H1, PDGFA, PDGFB, PIK3R1, PLEC, PLOD2, PPIC, PPM1D, PTEN, PURA, RERE, SHROOM2, SP1, SPARC, SRSF10, TAGLN, TBX21, TCL1A, TDG, TET1, TGFB3, TGFBR1, TGFBR2, TNFAIP3, TRIM9, TUBB2A, VCAN, VIM, YY1, ZFP36L1

Column: 13402_2022_688_MOESM1_ESM.xlsx-Table_S9-Unnamed_2
Caption: CEA and CA199 readings, tumor size, and potential treatment resistance after long-term treatment (Table **S1**)  Supplementary file1 (XLSX 51 KB)
Genes (21): CDC42, FOS, MAP2K4, MAPK14, MMP1, MTOR, PDGFA, PDGFB, PIK3R1, PIK3R3, RAC1, SMAD3, SMAD4, TGFB2, TGFB3, TGFBR1, TGFBR2, VIM, YAP1, ZEB1, ZEB2
